Gene lists read by software from the paper's tables and supplementary files (Rummagene). Names were converted to human gene symbols, whatever the organism studied; row order is not kept.

Genes (76): SERPINA3, LCN10, TCIM, IFI44L, LY6E, WARS1, DUOXA2, MCOLN2, XKR9, TGM2, UBE2L6, CHI3L1, NAMPT, CARD6, CHST2, ADAMTS4, CD300E, DUOXA1, ETV7, APOL1, CALHM6, IFI44, OAS2, PARP9, HAPLN3, SLC6A20, MMP1, FCGR3B, CXCL11, GPR15, AQP9, TIMP1, ST3GAL5, MYRFL, CSF3R, GBP4, TRIM40, GZMB, TYMP, LILRA5, S100A9, GBP1, SOCS1, LILRB2, SUCNR1, KYNU, IFIT3, GNA15, THBD, LILRA6, FOSL1, IFITM3, VAMP5, MNDA, CXCL10, SNX10, HMGCS2, FCGR3A, IFI6, MX2, FGF10, MMP3, DUSP4, SELP, PSMB9, SLC11A1, RAMP3, CEBPB, BATF3, CXCL3, PLEKHN1, SERPING1, CD274, IDO1, TNFRSF6B, LILRB3
Column: Table1.xlsx-Table_S2-Table_S2_The_common_DEGs_of_GSE168116_and_GSE134662_datasets

Genes (138): EML1, SH3PXD2B, ST3GAL5, HGF, ABCE1, MCTP1, F3, EIF2S2, RAB31, RUVBL1, TNS2, XPOT, EIF2S1, TSPAN9, GYG1, NNMT, UTP11, NAB2, FCGR3A, S1PR3, MSN, HNRNPF, LRRC32, FAM20A, MAGED4, PRKAR2B, PLXND1, MRAS, MSRB3, PEA15, RBMS1, RAMP3, DDX21, PLEKHA4, TUBB, STOM, GRK5, NIFK, LHFPL6, RBPMS, RCN1, ZNF697, SGCE, CLIP4, RPS6KA2, PECAM1, HSP90B1, SFXN3, ALPL, MAP3K20, LOXL2, FHL1, COL5A2, IFITM2, SERPING1, CLEC2B, BMERB1, GALNT18, SYT11, PDGFRB, MAP3K3, MAGED4B, COL8A1, COL6A3, AXL, CAVIN1, S1PR1, ITGA5, NR2F1, CALU, CEBPD, P3H1, ADARB1, KPNB1, CALD1, HNRNPC, C1R, CD81, FERMT2, ELOVL5, SEC14L1, ANXA5, CCDC86, GNAI2, WDR19, IFITM1, CTSB, HSPA8, IARS1, C1S, SPON2, NUDCD1, ARHGAP23, ENOPH1, LYAR, ENTPD1, IFITM3, PITPNC1, DSE, BAG2, CSE1L, PRIMA1, PHC2, SETD7, RAN, PITPNB, TMEM132A, GPC6, DEGS1, EIF4A1, PPT1, NPM1, LDLRAD3, TMTC1, GNL3, RPL22L1, RASSF8, IGFBP7, SDC3, MMP14, PLOD1, SASH1, SSB, GART, MSC, PSMA3, GNB4, NRP2, PA2G4, ADAMTS2, ST3GAL1, SERPINH1, ZBTB47, EOGT, AHR, PSME4, GPX8, TSR1
Column: Table1.xlsx-Table_S8-Table_S8_Candidate_genes_from_WGCNA_analysis

Paper: PMC12106017
